Paper: PMC10880935
Gene lists read by software from the paper's tables and supplementary files (Rummagene). Names were converted to human gene symbols, whatever the organism studied; row order is not kept.

Column: atv-44-653-s001.pdf-1-Target_antigen
Genes (14): CCL2 IGFBP2 CYTL1 VTN HES1 CXCL14 MYL2 ACTA2 PROM1 PECAM1 TRPV4 GAPDH CDH5 S100A1
